Paper: PMC5359956
Gene lists read by software from the paper's tables and supplementary files (Rummagene). Names were converted to human gene symbols, whatever the organism studied; row order is not kept.

Column: 12864_2017_3625_MOESM1_ESM.xlsx-A5-WA5-5_DOWN; 12864_2017_3625_MOESM1_ESM.xlsx-p_0_01_forDAVID-A5-WA5_DOWN
Genes (440): AAGAB, ACADSB, ACAT2, ACBD3, ACOX1, ACP6, ACTR2, ADH5, AGTR1, AGTR2, AHSA1, ALKBH2, AMN1, ANG, ANKRD22, ANXA5, AP1M1, ARIH2, ARL11, ARL6IP1, ASB1, ASIC5, ATG3, ATG4B, ATIC, ATP5MK, ATP5PB, ATP6V1B2, ATP6V1G1, ATP8A2, AURKA, B9D1, BBS4, BCL10, BFAR, BHLHA15, BIK, BLOC1S4, BMAL2, BMP2K, BMP5, BOD1, BPNT1, BRAP, BTBD3, BUB3, BZW2, C1QB, C1S, CALHM6, CAMP, CARD9, CARHSP1, CARS1, CASP8, CBLN4, CBY2, CCDC40, CCDC90B, CCNI2, CCR5, CCR6, CCT2, CCT5, CD3D, CD40LG, CD82, CD86, CENPC, CENPV, CEP41, CEP95, CES1, CHCHD6, CHGA, CHP1, CIAO2A, CLMN, CLTRN, COG3, COG5, COMT, COPS7A, CPT2, CSTB, CTLA4, CTNNBL1, CX3CR1, CXCL14, CXCL8, CYB5A, DAGLB, DAPP1, DCLK3, DCSTAMP, DDX25, DDX47, DEGS2, DENND10, DHCR7, DHRS11, DIAPH1, DOLK, DPCD, DPH3, DPP8, DRG2, DTYMK, DYNC1I2, ECT2, EHF, EIF2S3, EIF3M, ELOC, EMC8, EOMES, ERAL1, ERMP1, ESS2, EVI2B, EXO1, EXOC4, EXOC5, EXOSC9, EZH2, FAM107A, FAM107B, FAM114A2, FAM13A, FAM185A, FAM3B, FAM3D, FBXO28, FBXO39, FBXW11, FDFT1, FGG, FRK, FUNDC2, GABPB1, GALNT11, GALNT3, GAS7, GCOM1, GGCT, GGT1, GLIPR1, GLOD5, GNPNAT1, GORASP1, GOSR2, GOT1, GPBP1L1, GPN3, GPR107, GPR34, GRAP, GRHL1, GRK4, GZMK, HAT1, HBE1, HCN2, HDLBP, HEMGN, HSPA4, ICA1, ICE2, IFNAR1, IFNGR1, IFT27, IFT52, IFT81, IGSF1, IGSF6, IK, IL10RB, IL15, INSIG2, IPO5, ITGB6, JAKMIP1, KATNA1, KBTBD2, KCNK1, KCNK13, KCTD10, KCTD20, KDSR, KIAA0930, KIF14, KLHDC3, KLHL20, KPNA2, LAMTOR3, LDAF1, LGALS8, LIAS, LIPI, LONP2, LPAR5, LXN, LYG2, LYN, MAEA, MAGOH, MAGT1, MANBA, MAP3K2, MAPK6, MAPKAPK5, MARVELD3, MAU2, ME1, MED8, METTL25, METTL2A, METTL5, METTL9, MICAL3, MIPEP, MKI67, MLLT10, MMACHC, MNAT1, MOB4, MOG, MRPL14, MRPL18, MRPL42, MRPL57, MTF1, MTF2, MYEF2, NABP1, NARS2, NCOA3, NDRG3, NDUFA9, NDUFAF4, NDUFB4, NMNAT3, NOL7, NPC1, NR2C2, NSDHL, NSL1, NSMCE4A, NUFIP1, NUTF2, OMA1, OSBPL10, OSGEPL1, OSTC, OTUD7A, PANK3, PARVG, PBK, PCCA, PDE9A, PDSS2, PDXK, PEAK1, PERP, PHACTR1, PITRM1, PLCXD1, PLD4, PLEKHA8, PLEKHF2, POLD3, POLR3A, PPARD, PPARG, PPID, PPIE, PPIL3, PPM1A, PPM1F, PPP2R3C, PRKCE, PRKCZ, PRR14L, PRR5L, PSEN1, PSEN2, PSMA3, PSMA7, PSMB7, PSMC1, PSMC2, PSME3IP1, PSPH, PSTPIP1, PTTG1IP, PWP1, QRICH1, RAB11FIP1, RAB18, RAB27A, RAB35, RAD54B, RALB, RANBP1, RANGAP1, RBM33, RCBTB2, RDH12, RFESD, RGS18, RHAG, RHD, RIN2, RIOK3, RNF139, RNF146, RNF185, RNGTT, RNMT, RNPC3, RPF1, RPL3, RPP40, RRP9, RSPH9, SACK1B, SAP30BP, SBSPON, SDCBP, SEC22A, SEC23A, SEPSECS, SFMBT2, SFR1, SFXN4, SH3GLB1, SLC10A7, SLC25A19, SLC2A3, SLC35A5, SLC35G1, SLC36A4, SLC38A6, SLC75A1, SNAPC3, SNRPB, SNRPD1, SNU13, SNX13, SOCS6, SPATA6, SPCS1, SPI1, SPICE1, SRBD1, STAM2, STAU2, SUMF2, SYAP1, SYNJ2, SYPL1, TAF12, TAX1BP1, TBC1D1, TC2N, TCP11L2, TECPR2, TERF1, TERF2IP, TFB1M, TLR4, TLR6, TLR7, TMBIM4, TMEM131L, TMEM192, TMEM60, TMOD4, TMX4, TNFAIP8, TNFRSF11B, TNFSF11, TNFSF13B, TOE1, TOMM7, TP53RK, TPP2, TRAF3, TRAM1, TRMT10C, TRMT11, TRMT61A, TSEN15, TSN, TSPAN14, TSPO2, TTLL5, TUBB1, TXN2, TXNL4B, TXNRD1, TXNRD3, UBE2G2, UBE2I, UBE3A, UBXN7, UQCC1, UQCRC1, UROD, USP3, USP45, USP47, UTP25, VAMP2, VMA21, VPS26C, VPS36, VPS4B, WDFY3, WDR4, WDR75, XIAP, XPO4, XRCC2, XRCC5, XYLB, YAE1, ZBTB14, ZBTB2, ZBTB26, ZBTB33, ZBTB43, ZBTB44, ZBTB6, ZCCHC10, ZDHHC13, ZNF207, ZNF410, ZNF622, ZYG11B

Column: 12864_2017_3625_MOESM1_ESM.xlsx-A5-WA5-5_UP; 12864_2017_3625_MOESM1_ESM.xlsx-p_0_01_forDAVID-A5-WA5_UP
Genes (485): AANAT, ABCC3, ABHD11, ABHD12, ACAA1, ACADS, ACBD7, ACE, ACLY, ACTA1, ACTN1, ACTN4, ADAM33, ADAMTS5, ADCY8, ADCY9, ADIPOQ, AGRN, AHNAK2, AIPL1, AKAP8L, ALPL, ANGEL1, ANK2, ANKRD40, ANXA7, AP3B2, APOO, APP, APPL1, ARHGAP8, ARHGEF11, ARID1A, ARID5A, ASB13, ASCL1, ASH2L, ASPHD2, ASPNAT, ASTE1, ATL1, ATP1A3, ATP2A2, B4GALT2, B4GALT4, BRPF1, BSX, BTBD17, BTNL2, BUD13, CACNA1C, CADM2, CALD1, CAP2, CASKIN2, CCNI, CCR2, CDH2, CDKN1B, CERCAM, CFAP45, CFAP65, CHCHD1, CHGB, CHN1, CHRD, CHRDL1, CLCN7, CLDN11, CLDN12, CLDN5, CLIC2, CLSTN1, CNN1, CNP, COL11A1, COL14A1, COL1A1, COL21A1, COL24A1, COL3A1, COL4A2, COL4A5, COL5A1, COL6A2, COL9A3, COMMD8, COPA, COQ10A, CORO1C, CPNE7, CPTP, CRAT, CREBBP, CRLS1, CRP, CRYBB2, CRYL1, CRYZ, CSPG5, CSRP1, CTXN1, CUL7, CYGB, DAD1, DCTN4, DDR2, DERL3, DES, DGKZ, DHX30, DIO3, DKK1, DLGAP3, DLX5, DLX6, DMD, DNER, DNMT3B, DUSP14, DUSP18, DUSP26, DYNC2I2, ECM2, EDEM3, EEF2KMT, EEFSEC, EGFL7, ELMO3, EMILIN2, ENPP1, ENTPD2, EPHB3, ERBB3, ERLIN1, ESCO2, EXOC3, EXOC3L1, EXT1, FA2H, FAIM2, FAM110D, FAM234A, FASTK, FBRSL1, FBXL14, FCHSD2, FEM1B, FERMT2, FGF2, FGFR1, FILIP1L, FLII, FLNA, FLYWCH2, FMOD, FN1, FNDC1, FOXF1, FRS3, FURIN, FXYD6, FZD2, FZD7, FZR1, G3BP1, GADD45B, GATA5, GBF1, GBP7, GCLM, GDF3, GEM, GFRA2, GIPR, GJA4, GJA8, GLIS2, GNRHR, GPAT2, GPR20, GREB1L, GRK2, GRK6, GTF2H1, H2AC12, H3-5, HAPLN2, HDAC7, HELZ2, HEY1, HHEX, HIC1, HMCN1, HMOX2, HNRNPDL, HOXA3, HOXA4, HOXD3, HS3ST2, HSPB1, HSPB7, HSPB8, HSPG2, HYAL1, HYOU1, ID4, IFIH1, IFT172, IGFBP2, IGFBP4, IGSF21, IKZF1, IL11RA, INPP5J, IRF2BP2, ISLR2, ITGA3, JCAD, JOSD1, JTB, KCNB1, KCND2, KCNF1, KCNK2, KIAA1958, KLF1, KLHDC8B, KLHL10, KLHL21, LAMB2, LDB1, LHFPL5, LIMK1, LIN54, LOXL2, LPAR1, LRRC20, LRRC61, LRRFIP1, LSAMP, LTBP2, LUC7L3, MAB21L1, MAB21L2, MAL, MAN1C1, MAN2A2, MANF, MAOB, MAPK8IP3, MAPT, MARCKS, MCAM, MEF2D, MEIS2, MGAT3, MGRN1, MIA3, MICALL1, MLLT6, MOB1B, MRPL32, MS4A15, MSRB3, MT-CO1, MT-CYB, MT-ND4, MT-ND4L, MT-ND5, MT3, MTARC2, MTCL2, MUC2, MXI1, MYH10, MYH11, MYL9, NACAD, NACC2, NAGPA, NBEAL2, NCAM1, NCKAP1L, NCKIPSD, NCOA2, NCS1, NDFIP2, NDRG4, NDUFAB1, NDUFC2, NECAB3, NEFM, NEK8, NES, NEUROG2, NFIC, NHSL2, NKAP, NKX3-2, NMB, NR2E3, NRP2, NSD1, NTN1, NXNL2, OLFML2B, OSR2, OTOP2, OXCT1, P3H2, P3H3, PANK1, PANX3, PARP6, PCBD1, PCDHGC3, PDLIM7, PDXP, PDZRN3, PENK, PHLDB1, PIGS, PLEKHA6, PLEKHH3, PLXNA4, PNOC, POFUT4, POLG, POM121, POPDC2, POU2F3, PPARGC1B, PPEF2, PPP1R14C, PPP1R1B, PRDM9, PRICKLE2, PRKAB2, PROP1, PRPF8, PRRC2B, PSAT1, PSD, PSMA4, PSMD11, PSTK, PTGS1, PTP4A2, PTPRF, PXK, RAB26, RAB40B, RAI2, RAP1GDS1, RASA3, RBL2, RBPMS2, RD3, REEP2, REL, RELN, RERE, RFT1, RGS14, RHOC, RIOX2, RNASEL, RNF207, RNF217, RNPEPL1, ROCK1, RTN4RL2, RXRA, RYR3, S100B, SAMD4A, SAMD5, SARDH, SCHIP1, SCTR, SCX, SEC24B, SEC31A, SEC31B, SEMA4B, SERBP1, SERINC2, SF3B6, SFRP5, SHPK, SIK1, SLC16A13, SLC19A1, SLC22A4, SLC25A28, SLC25A37, SLC27A4, SLC28A2, SLC2A1, SLC38A7, SLC39A14, SLC6A9, SLC8A1, SLC8B1, SLC9A8, SLIT3, SLITRK2, SMAD6, SMARCA2, SMG6, SMO, SMOC1, SMTN, SNCB, SNX21, SOAT1, SOBP, SORL1, SPSB4, SRR, SS18L2, ST3GAL2, SUPT5H, SYN2, SYNC, TACR2, TADA1, TAGLN, TANGO6, TAOK3, TCF12, TCF7L1, TCIRG1, TENM2, TET3, TFDP2, THOC5, THRA, THY1, TLE3, TLN1, TLX1, TMEM184A, TMEM184B, TMEM255B, TMEM35A, TMUB1, TNRC18, TNXB, TRIM29, TRIM8, TRPC4, TRPM2, TSSC4, TUBB2B, TYSND1, TYW2, U2SURP, UBE2F, UBTD1, UCHL1, UCKL1, UGT1A1, UNG, USP31, UTP4, VDR, VIP, VPS37A, WDR81, WFDC1, WIPF1, WNT3, ZC3HAV1, ZDHHC8, ZFHX3, ZFP91, ZFTRAF1, ZFYVE19, ZNF341, ZNF414, ZNF703, ZP1, ZPBP2

Column: 12864_2017_3625_MOESM1_ESM.xlsx-A14-WA14-; 12864_2017_3625_MOESM1_ESM.xlsx-A14-WA14-4_UP; 12864_2017_3625_MOESM1_ESM.xlsx-p_0_01_forDAVID-A14-WA14_UP
Genes (214): ABCD3, ADA, AGK, AIMP1, AMDHD2, AMN, ANKRD28, ANXA11, APPL1, ARCN1, ARF1, ARMC7, ASB13, ASNSD1, ATP2B1, ATP9B, ATRX, AVL9, BCAR3, BCO1, BFAR, BRD7, BRF1, CADM2, CALCOCO2, CARHSP1, CCDC134, CCDC167, CCDC28A, CCDC51, CCR5, CD47, CD7, CFDP1, CIAO3, CLEC16A, CNEP1R1, CNRIP1, COMMD5, COMT, COQ5, COX7A2, CRAT, CREB3L3, CRNKL1, CRP, CSNK2A1, CYB5R5, DCTD, DDX49, DEGS2, DENND1B, DHRSX, DNAJA3, DNAJB11, DNAJC18, DRAM2, EEPD1, EIF3D, EIF3H, EIF5, EIPR1, ELMOD2, ERCC6, ESCO2, FADD, FARS2, FGD3, FGFBP1, FNIP2, FRG1, FYTTD1, FZR1, G3BP2, GADD45A, GATA5, GID8, GLUL, GNPTG, GPX4, GRB2, GREB1L, GRPEL1, GSDME, GSTK1, GXYLT2, HEATR3, HEBP1, HEXB, HIGD1A, HINT3, HMGCS1, HNRNPDL, HOOK1, HRAS, HSPA5, HTATSF1, IDI1, IMPA2, INSIG1, ITGAV, JOSD1, KCTD5, KDM5A, LIMD2, LRATD1, LRPPRC, LTB4R, MED8, MEP1B, MERTK, MICALL2, MOGAT2, MRPL27, MRPL51, MRS2, MSI1, MSL1, MSMO1, MTERF2, NAV3, NAXD, NBAS, NDUFB3, NDUFB8, NOP58, NSDHL, OAZ2, OLFM4, ORC3, OSBPL1A, PA2G4, PCNX1, PCYT2, PDK1, PDLIM3, PDZK1, PDZRN3, PGRMC2, PHF5A, PHF6, PIK3C2A, PLA2G15, PLA2G7, PLPBP, PNOC, POLDIP3, POLR2D, PPARA, PSMB1, PTPRE, PTPRR, PTTG1IP, RAB7A, RANBP1, RAP1GDS1, RAP2C, RASSF3, RER1, RGL1, RIOX2, RNF220, RNPS1, RSL1D1, RSRC1, RTF1, RWDD3, S100A13, SACK1F, SDAD1, SDR16C5, SEC63, SKIL, SLBP, SLC22A13, SLC27A4, SLC30A7, SLC35A1, SLITRK6, SLX4IP, SMAD1, SNAPC5, SORD, SRP14, SRPK2, SRSF2, SUCLG1, SUFU, TAF3, TATDN3, TAX1BP1, TEF, TM4SF4, TMCC3, TMEM144, TMEM168, TMEM38B, TMEM45B, TRNAU1AP, TTC39A, UBA3, UBA5, UBE2L3, UCKL1, USP12, USP16, VTA1, WASHC4, YWHAB, YWHAE, ZBTB38, ZBTB41, ZCCHC10, ZDBF2

Column: 12864_2017_3625_MOESM1_ESM.xlsx-A14-WA14-4_DOWN; 12864_2017_3625_MOESM1_ESM.xlsx-p_0_01_forDAVID-A14-WA14_DOWN
Genes (161): AADAT, ADM, AFF1, ALG6, ALKAL2, AMIGO2, ANKRD17, APCDD1, ASCL1, ASXL2, ATG9A, ATXN1, B4GALT2, B4GALT5, BBS2, BORCS8, BUB1B, CBLL1, CCT4, CD80, CDCA3, CDK2AP1, CFAP144, CFL2, CIAO2B, CISH, COG1, COG5, COL18A1, DDAH1, DHX30, DNA2, DNAAF5, DNAJC10, DPH1, DPH2, DTYMK, E2F8, ECE1, EI24, ELL, FAM174B, FBXL20, FOXD1, FXYD6, FZD8, GATAD2A, GPR39, GRK1, HARBI1, HASPIN, HMGB2, HMGN2, IGFBP4, IGSF10, IGSF21, IL17D, JADE2, KCNMB4, KIF4A, KLF3, KLHL26, LAMA5, LETM1, LPAR1, LRRC73, MAN1C1, MANSC1, MAPRE2, MEMO1, MMS19, MPPE1, MRPL32, MTFR1L, MTO1, NAPB, NASP, NBL1, NCOA6, NDFIP2, NDUFA11, NFKBIA, NHERF1, NOTCH2, NUDT7, NUP188, ONECUT3, P2RX4, PENK, PEX11G, PGP, PIGQ, PIK3CD, PIP4K2A, PREP, PROX1, PSMD3, PTPN6, RAB29, RALBP1, RBPMS2, REV1, RSU1, RTN1, RUNX1, SATB1, SENP1, SHISA2, SHROOM3, SIRT3, SIVA1, SLC19A1, SLC29A3, SLC35F3, SLC41A3, SLC45A3, SLC5A8, SLC6A9, SMARCA5, SNRPD1, SOCS2, STIM1, STK11IP, STRADB, TANC2, TAS1R3, TFEB, TGIF1, THRAP3, TIPARP, TLK2, TM2D2, TMEM39A, TMEM62, TMEM70, TMEM97, TMX2, TOX3, TRAF7, TRMT5, TSEN15, TTC14, TUT1, UNC5C, USP22, USP28, VAMP4, VEZF1, VIP, WDR24, WDR45B, WDR5, WEE1, WHAMM, WRAP73, XBP1, XPO5, YTHDF1, ZER1, ZNF341, ZNF414
